Source: Rummagene, which extracts columns of genes from supplementary tables. Genes are given as human symbols even where the study used another organism, and not in the table's order.

Genes (2367): A2M, A4GNT, AASS, ABCA1, ABCA10, ABCA3, ABCA5, ABCA6, ABCA8, ABCA9, ABCB1, ABCC9, ABCG1, ABCG2, ABCG5, ABHD16A, ABHD2, ABHD6, ABI3, ABI3BP, ABLIM1, ABLIM3, ABTB1, ACACB, ACADL, ACCS, ACE, ACKR1, ACKR2, ACKR4, ACKR5, ACOXL, ACP5, ACR, ACRBP, ACSL1, ACSM2A, ACSS1, ACSS2, ACSS3, ACTG2, ACTN2, ACVRL1, ADA2, ADAM20, ADAM33, ADAMTS1, ADAMTS10, ADAMTS15, ADAMTS19, ADAMTS8, ADAMTS9, ADAMTSL1, ADAMTSL3, ADAMTSL4, ADARB1, ADCY3, ADCY4, ADCY5, ADCY8, ADCY9, ADCYAP1, ADCYAP1R1, ADD1, ADD2, ADGB, ADGRA2, ADGRB3, ADGRD1, ADGRE1, ADGRE3, ADGRG4, ADGRG6, ADGRL2, ADGRL3, ADGRL4, ADH1B, ADH4, ADHFE1, ADM5, ADPRH, ADRA1A, ADRA1B, ADRA1D, ADRA2C, ADRB1, ADRB2, ADTRP, AFAP1L1, AFF3, AGBL1, AGER, AGO4, AGPAT4, AGRP, AGTPBP1, AGTR1, AHNAK, AIF1L, AJAP1, AKAP11, AKAP12, AKAP19, AKAP5, AKAP6, AKAP7, AKNAD1, AKT3, ALAS2, ALDH1A1, ALDH1A2, ALDH3B1, ALDH8A1, ALKAL2, ALOX12, ALOX5, ALOX5AP, ALS2CL, AMIGO1, AMOTL2, AMPD1, AMT, AMY2B, ANGPT1, ANGPT4, ANGPTL1, ANGPTL5, ANGPTL7, ANGPTL8, ANK2, ANKDD1A, ANKHD1-EIF4EBP3, ANKRD1, ANKRD29, ANKRD34C, ANKRD44, ANKRD62, ANKS1A, ANO1, ANO2, ANO6, ANOS1, ANXA3, ANXA6, ANXA8L1, AOAH, AOC2, AOC3, AOX1, AP1S2, APBB1, APBB2, APCDD1, APH1B, APLN, APLNR, APOBEC3A, APOBR, APOL3, APOLD1, AQP1, AQP4, AQP9, ARAP2, ARAP3, ARC, ARG1, ARGLU1, ARHGAP10, ARHGAP18, ARHGAP23, ARHGAP24, ARHGAP25, ARHGAP29, ARHGAP30, ARHGAP31, ARHGAP44, ARHGAP6, ARHGEF10, ARHGEF15, ARHGEF17, ARHGEF2, ARHGEF25, ARHGEF26, ARHGEF3, ARHGEF37, ARHGEF6, ARL6, ARMC2, ARMCX1, ARMCX4, ARNT2, ARRB1, ARRB2, ARRDC4, ART1, ART3, ART4, ART5, ASAP1, ASAP2, ASB14, ASB2, ASIC2, ASPA, ASPG, ASTN1, ATF3, ATG16L2, ATP1A2, ATP1B2, ATP7B, ATP8B4, AVPR2, AXIN2, AXL, B2M, B3GALNT1, B3GALT1, B3GALT2, BAALC, BCHE, BCL2L2, BCL6B, BCO2, BDNF, BEND7, BEST1, BIN2, BIVM, BLTP1, BMERB1, BMP5, BMP6, BMPER, BMPR2, BMX, BNIP2, BRINP3, BSND, BST1, BTBD3, BTG1, BTG2, BTK, BTN2A1, BTN3A1, BTN3A2, BTN3A3, BTNL9, C10orf105, C10orf67, C11orf21, C11orf87, C11orf96, C12orf60, C14orf132, C14orf180, C16orf86, C18orf63, C19orf38, C1QA, C1QB, C1QTNF1, C1QTNF2, C1QTNF7, C1QTNF9, C1orf115, C1orf162, C20orf202, C21orf140, C22orf23, C2orf72, C3, C3orf70, C5, C5AR1, C6, C7, C8B, C8orf34, C8orf58, C9orf153, C9orf72, CA1, CA3, CA4, CA5B, CAB39L, CABLES1, CABP1, CACNA1D, CACNA1H, CACNA2D1, CACNA2D2, CACNB2, CACNB4, CADM3, CALB1, CALCOCO1, CALCRL, CALHM2, CAMK2A, CAMK2N1, CAMP, CAND2, CAPN3, CAPRIN2, CAPS2, CARD16, CARD8, CASKIN2, CASP1, CASP12, CASP5, CASQ2, CASS4, CASTOR2, CASZ1, CAT, CAV1, CAV2, CAV3, CAVIN1, CAVIN2, CBX7, CC2D2A, CC2D2B, CCBE1, CCDC102B, CCDC116, CCDC121, CCDC13, CCDC141, CCDC158, CCDC180, CCDC3, CCDC39, CCDC50, CCDC54, CCDC68, CCDC69, CCDC81, CCDC85A, CCDC85C, CCL14, CCL16, CCL23, CCL4, CCL5, CCM2L, CCN2, CCN5, CCNA1, CCNB3, CCNL1, CCR1, CCR10, CCR2, CCR5, CCRL2, CD101, CD160, CD163, CD200, CD200R1, CD22, CD244, CD300C, CD300E, CD300LB, CD300LF, CD300LG, CD302, CD33, CD34, CD36, CD37, CD52, CD53, CD5L, CD68, CD83, CD86, CD93, CDADC1, CDC14A, CDC42EP2, CDCP2, CDH13, CDH19, CDH22, CDH5, CDH6, CDHR1, CDHR3, CDK17, CDKL1, CDO1, CEP126, CES1, CETP, CFAP161, CFAP206, CFAP47, CFAP54, CFAP58, CFAP61, CFAP69, CFAP70, CFAP91, CFD, CFL2, CFLAR, CFP, CGNL1, CHIA, CHN1, CHPT1, CHRDL1, CHRM1, CHRM2, CHRM3, CHRM5, CHRNA2, CHRNA4, CHST1, CHST7, CHURC1, CIB4, CIMAP1D, CIMIP6, CITED2, CLASP2, CLCN4, CLCN6, CLDN11, CLDN18, CLDN5, CLDND2, CLEC10A, CLEC12A, CLEC12B, CLEC14A, CLEC1B, CLEC3B, CLEC4E, CLEC4F, CLEC4G, CLIC3, CLIC5, CLIP4, CLK1, CLSTN2, CLXN, CMKLR1, CMTM5, CNGA4, CNN1, CNRIP1, CNTN4, CNTN6, CNTNAP1, CNTNAP3B, COBLL1, COL14A1, COL25A1, COL26A1, COL5A3, COL6A5, COL6A6, COLGALT2, COMMD9, CORO2B, CORO6, COX4I2, COX7A1, COXFA4L2, CPA1, CPAMD8, CPB1, CPEB1, CPEB2, CPED1, CPLX1, CPM, CPT1A, CPVL, CR1, CRBN, CREBL2, CREBRF, CRHBP, CRIM1, CRIP3, CRISP2, CRTAC1, CRTAM, CRTAP, CRTC3, CRY2, CRYAB, CSAD, CSF2RB, CSGALNACT1, CSMD1, CSPG4, CSPP1, CSRNP1, CSRP1, CST7, CTDSPL, CTIF, CTNNA3, CTNNAL1, CTSF, CTSO, CTSS, CTSW, CTTNBP2, CX3CR1, CXCL16, CXCR1, CXCR2, CYB5R5, CYBB, CYBRD1, CYGB, CYP17A1, CYP1A2, CYP27A1, CYP3A7, CYP4A11, CYP4A22, CYP4F22, CYP4Z1, CYP8B1, CYRIA, CYSLTR2, CYTH4, CYTL1, CYYR1, DAAM2, DAB1, DAB2IP, DACH1, DAO, DAPK1, DAPK2, DBH, DBNDD2, DCC, DCDC1, DCDC2, DCDC2B, DCHS1, DCLK2, DCN, DCSTAMP, DDHD1, DDR2, DDX25, DEFB124, DENND2A, DENND2C, DENND3, DENND6A, DES, DGKE, DGKG, DGKH, DHRS12, DIPK1B, DIPK2B, DISP1, DIXDC1, DKK2, DKK3, DLC1, DLGAP2, DLL1, DLL4, DMD, DMPK, DNAAF9, DNAH1, DNAH10, DNAH17, DNAH9, DNAI3, DNAI4, DNAJB4, DNAJC18, DNAJC27, DNAJC6, DNASE1L3, DNASE2B, DNER, DOC2B, DOCK11, DOCK4, DOCK6, DOCK9, DOK2, DOK6, DORIP1, DPEP2, DPEP3, DPP6, DPRX, DPT, DPY19L2, DPYSL2, DRC2, DRC3, DRC5, DRICH1, DST, DTHD1, DUOX1, DUOXA1, DUSP1, DUSP19, DUSP22, DUSP26, DYNLT5, DYSF, DZIP1, EBF1, EBF2, EBF3, ECHDC2, ECM2, ECRG4, ECSCR, ECT2L, EDNRA, EDNRB, EFCAB12, EFCC1, EFEMP1, EFHB, EFHC1, EFNB2, EFR3B, EGFL6, EGFL7, EGFL8, EGLN2, EGR1, EGR2, EGR3, EHD2, EHD3, EIF4E3, ELAPOR2, ELAVL3, ELMO1, ELMOD1, ELOVL2, ELOVL3, EMCN, EMILIN3, EML1, EML5, EMP1, EMP2, EN1, ENDOU, ENG, ENHO, ENO4, ENPP2, ENPP6, ENTREP1, EOGT, EOMES, EPAS1, EPB41L2, EPB41L3, EPB41L5, EPB42, EPCIP, EPM2A, EPOR, EPS15, ERG, ERICH4, ERVFRD-1, ESAM, ETS2, ETV5, EVI2B, EVI5, EXOC3L1, EXOC3L2, EZH1, EZHIP, F10, F2RL3, F8, FABP12, FABP4, FABP5, FADS3, FAM107A, FAM110B, FAM110D, FAM124B, FAM13C, FAM162B, FAM167B, FAM171A1, FAM181B, FAM187B, FAM216B, FAM229A, FAM241A, FAM25C, FAM43A, FAM43B, FAM47E, FAM78A, FAR2, FASLG, FAT3, FAT4, FAXDC2, FBLN5, FBN3, FBXL3, FBXL7, FBXO17, FBXO39, FBXO40, FCER1G, FCGR2B, FCGR2C, FCGR3A, FCGR3B, FCN1, FCN3, FCRL6, FERMT2, FERMT3, FEZ1, FFAR4, FGD2, FGD3, FGD4, FGD5, FGF12, FGF17, FGF2, FGF7, FGFBP2, FGFR2, FGFR4, FGR, FHDC1, FHL1, FHL5, FIBIN, FIGLA, FIGN, FILIP1, FKBP1B, FLACC1, FLCN, FLI1, FLNC, FLRT3, FLT4, FMNL3, FMO2, FMO3, FOS, FOXC2, FOXF1, FOXF2, FOXN3, FOXO1, FOXO3, FOXO4, FOXS1, FPR1, FPR2, FRAS1, FRAT1, FREM2, FRMD3, FRMD4A, FRMD4B, FRRS1, FRRS1L, FRY, FRYL, FSCN3, FTO, FUT1, FXYD1, FXYD6, FYN, FZD10, FZD4, G0S2, G6PC2, GAB1, GAB2, GAB3, GABARAPL1, GABRA2, GADD45B, GADL1, GALC, GALNT16, GANC, GARNL3, GARRE1, GAS6, GATA1, GATA2, GATA5, GATA6, GBA3, GBP1, GBP4, GCOM1, GDF10, GDF6, GDF7, GDPD3, GFI1B, GFOD1, GFRA1, GFRA2, GGTA1, GHR, GHRL, GID4, GIMAP1, GIMAP2, GIMAP4, GIMAP5, GIMAP6, GIMAP7, GIMAP8, GIPC2, GIPC3, GJA4, GJC1, GJC2, GJD3, GKN2, GLDN, GLIPR1L2, GLIPR2, GMFG, GNAL, GNAQ, GNAZ, GNB4, GNG11, GNG7, GNGT2, GNLY, GNRH1, GNS, GOLGA6L4, GOLGA8B, GOLGA8M, GP9, GPA33, GPAM, GPBAR1, GPC3, GPC5, GPD1, GPER1, GPIHBP1, GPM6A, GPM6B, GPR135, GPR146, GPR155, GPR158, GPR162, GPR17, GPR171, GPR20, GPR4, GPR55, GPR65, GPR83, GPRASP1, GPRC5D, GPRIN2, GPRIN3, GPX3, GRAMD1C, GRAMD2A, GRAP, GRIA1, GRID1, GRIK4, GRIN2B, GRIN3A, GRIN3B, GRIP2, GRK5, GRM3, GRN, GRPEL2, GSAP, GSN, GSTA4, GSTM2, GSTM3, GSTM5, GUCA2A, GUCY1A2, GUCY1B1, GYPC, GYPE, GZMB, GZMH, GZMM, HACD1, HACD4, HAPLN2, HAS1, HAUS7, HBA1, HBA2, HBB, HBEGF, HCAR2, HCAR3, HCK, HCST, HDAC5, HDC, HEATR4, HEATR9, HECA, HECTD2, HECW2, HEG1, HELT, HERC3, HEY1, HEY2, HEYL, HGF, HHEX, HHIP, HIF3A, HIGD1B, HK3, HLA-E, HLF, HLX, HMBOX1, HMCN1, HMCN2, HMGCLL1, HOGA1, HOXA4, HOXA5, HOXA6, HPD, HPS5, HRC, HRCT1, HSD11B1, HSD17B11, HSD17B13, HSPA12B, HSPB3, HSPB6, HSPB7, HSPB8, HTR1B, HTR1F, HTR7, HVCN1, HYAL1, HYAL2, HYDIN, HYPK, IBA57, ICA1L, ICAM2, ID1, ID2, ID3, ID4, IER2, IFFO1, IFIT2, IGF1, IGFBP6, IGFBP7, IGIP, IGSF10, IHO1, IL10RA, IL11RA, IL12A, IL12RB1, IL15, IL15RA, IL16, IL17D, IL18R1, IL18RAP, IL1A, IL33, IL34, IL3RA, IL5RA, IL7R, ILK, INKA1, INKA2, INMT, INO80C, INPP1, INPP5A, INPP5B, INPP5K, INSC, INSIG1, IQCN, IRAG1, IRAK1BP1, IRAK3, IRF8, IRS2, IRX1, ITGA1, ITGA10, ITGA2B, ITGA6, ITGA7, ITGA8, ITGAL, ITGAX, ITIH3, ITIH5, ITLN2, ITM2B, ITPR1, ITPRID2, ITPRIP, IZUMO1, IZUMO2, JADE1, JAK2, JAM2, JAM3, JAML, JCAD, JMJD7-PLA2G4B, JPH2, JPH4, JUN, JUNB, KALRN, KANK1, KANK2, KANK3, KAT2B, KAZN, KBTBD13, KCNA4, KCNA5, KCNAB1, KCNAB2, KCNB1, KCNC4, KCNE1, KCNH6, KCNIP2, KCNJ16, KCNJ3, KCNJ5, KCNJ8, KCNK17, KCNK3, KCNMA1, KCNMB2, KCNN3, KCNQ4, KCNS2, KCNT1, KCNT2, KCTD12, KCTD15, KCTD16, KCTD19, KDM4E, KHDRBS2, KIAA0040, KIAA1328, KIF17, KIF19, KIF1C, KIF26A, KIF6, KIR2DL3, KIR2DS4, KIR3DL1, KIR3DL2, KIT, KL, KLF11, KLF13, KLF14, KLF15, KLF17, KLF2, KLF4, KLF6, KLF8, KLF9, KLHDC1, KLHL10, KLHL14, KLHL24, KLHL3, KLHL30, KLHL32, KLHL33, KLHL38, KLHL41, KLHL42, KLHL6, KLK10, KLK11, KLRC2, KLRC4-KLRK1, KLRD1, KLRF1, KLRG1, KLRK1, KMO, KRT4, KRT79, L1TD1, LAMA2, LAMA3, LAMA4, LAMA5, LAMB2, LAMC3, LAMP3, LAPTM5, LATS2, LAYN, LBH, LCA5, LCAT, LCN10, LCN6, LCNL1, LDB2, LDB3, LDLR, LDLRAD2, LENG8, LEPR, LEPROT, LGALSL, LGI1, LGI3, LGI4, LHFPL3, LHFPL6, LHX6, LIFR, LILRA1, LILRA5, LILRA6, LILRB1, LILRB2, LILRB3, LILRB5, LIMD1, LIMS2, LIN7A, LIPA, LIPE, LIPN, LMBRD1, LMCD1, LMNTD1, LMO2, LMO7, LMOD1, LMOD3, LMTK1, LNP1, LONRF1, LOXHD1, LPL, LPXN, LRCH1, LRCH2, LRCOL1, LRP1, LRP2BP, LRP4, LRRC18, LRRC19, LRRC25, LRRC32, LRRC34, LRRC36, LRRC3B, LRRC49, LRRC4B, LRRC4C, LRRC70, LRRC75A, LRRC8C, LRRK2, LRRN3, LRRN4CL, LRRTM2, LRRTM4, LSAMP, LSMEM2, LSS, LTA4H, LTBP2, LTBP4, LURAP1L, LVRN, LY6G5B, LY86, LYL1, LYNX1, LYPD5, LYVE1, M1AP, MAB21L2, MACF1, MAGI1, MAGI2, MAGI3, MAMDC2, MAN2A2, MAN2C1, MAOA, MAOB, MAP2K5, MAP3K12, MAP3K20, MAP3K3, MAP3K8, MAP4K2, MAP6, MAPK11, MAPRE2, MARCO, MAS1L, MASP1, MASP2, MAST3, MATK, MATN2, MBNL2, MBP, MCAM, MCEMP1, MCOLN1, MDGA1, MEF2A, MEFV, MEI1, MEIS1, MEOX1, MEOX2, METTL24, MFAP4, MFNG, MFSD1, MFSD2A, MFSD2B, MGARP, MGAT3, MGP, MICAL1, MICOS10, MICU3, MINDY2, MINK1, MITF, MKX, MLC1, MME, MMP23B, MMRN1, MMRN2, MOB3B, MOB3C, MOBP, MOCS1, MOGAT1, MOSPD2, MPDZ, MPHOSPH8, MPIG6B, MPL, MPPE1, MPZ, MRAS, MRGPRF, MROH2B, MROH7, MROH8, MS4A14, MS4A2, MS4A4A, MS4A4E, MS4A6A, MS4A7, MSH4, MSR1, MSRB3, MT1M, MTARC2, MTCL3, MTERF2, MTHFR, MTM1, MTMR10, MTURN, MUSK, MVB12B, MYADM, MYBPC3, MYCT1, MYH1, MYH10, MYH11, MYH2, MYH3, MYH7B, MYL4, MYL9, MYLIP, MYLK, MYLK4, MYO15B, MYO16, MYO1F, MYO7B, MYOC, MYOCD, MYOM1, MYOM2, MYOZ1, MYOZ2, MYRF, MYRIP, N4BP2L1, N4BP2L2, N4BP3, NAA16, NAALAD2, NAALADL1, NATD1, NCALD, NCAM1, NCF1, NCF2, NCKAP5, NCR1, NCR3, NDN, NDNF, NDRG2, NDRG4, NDST1, NEBL, NECAB1, NEDD4L, NEDD9, NEK3, NEK5, NEK7, NES, NEURL1, NEXN, NFAM1, NFASC, NFATC1, NFIA, NFIB, NHERF4, NHLRC4, NHSL1, NHSL2, NIBAN1, NID1, NIM1K, NIPSNAP3B, NISCH, NKAPL, NKG7, NKTR, NKX2-3, NLRC4, NLRP1, NLRP3, NLRP9, NMBR, NME9, NMNAT3, NMUR1, NOD1, NOS1, NOS2, NOSTRIN, NOTCH4, NOVA2, NPAP1, NPDC1, NPHP3, NPNT, NPR1, NPR2, NPR3, NPY5R, NR1H4, NR2C1, NR2F1, NR2F2, NR3C1, NR3C2, NR5A2, NRARP, NRBP2, NRG3, NRGN, NRIP2, NRN1, NRP2, NRROS, NRXN3, NSUN6, NTN4, NTNG1, NTNG2, NTRK2, NTRK3, NUGGC, NUTM2D, NXF3, NXPE3, NXPE4, NXPH2, NXPH3, NYAP1, OBSCN, ODAM, OGN, OLFML1, OLFML2A, OLR1, OR1L8, OR6K3, OSBPL1A, OSBPL6, OSCAR, OSR1, OSTM1, OSTN, OTC, OTOGL, OTUD1, OTULINL, OVCH2, OXGR1, P2RX1, P2RX2, P2RX6, P2RX7, P2RY1, P2RY12, P2RY14, P3H2, PABIR1, PABPC5, PACRG, PALD1, PALM, PALMD, PAMR1, PAPPA2, PAPSS2, PAQR5, PARD3B, PARP15, PARVG, PAX6, PBX1, PCARE, PCDH1, PCDH10, PCDH11X, PCDH12, PCDH15, PCDH17, PCDH18, PCDHA12, PCDHA3, PCDHA7, PCDHB4, PCDHB7, PCDHGA3, PCDHGA9, PCDHGB6, PCDHGB7, PCDHGC3, PCOLCE2, PCSK2, PCSK9, PCYOX1, PCYT1B, PDE10A, PDE1B, PDE1C, PDE2A, PDE3A, PDE3B, PDE4C, PDE4D, PDE5A, PDE6A, PDE6C, PDE7B, PDE8B, PDGFB, PDGFRB, PDK4, PDLIM2, PDZD2, PDZD4, PEAK1, PEAR1, PER1, PF4, PGAP4, PGBD1, PGM5, PGR, PHACTR2, PHLDB2, PHOSPHO1, PHYHIP, PI16, PID1, PIEZO2, PIK3C2B, PIK3IP1, PIK3R5, PILRA, PIP5K1B, PIWIL2, PJVK, PKD1L1, PKD2, PKDCC, PKHD1L1, PKIG, PKN3, PKNOX2, PLA2G1B, PLA2G2A, PLA2G3, PLA2G4C, PLA2G4F, PLA2G5, PLAC9, PLAG1, PLAGL1, PLBD1, PLCB2, PLCB4, PLCE1, PLCG2, PLCL2, PLCXD3, PLEK, PLEKHA1, PLEKHA2, PLEKHH2, PLEKHO2, PLGLB2, PLN, PLP1, PLPP3, PLSCR4, PLXND1, PM20D1, PMP22, PNMT, PNPLA6, PNPLA7, PODXL, POMGNT2, POPDC1, POPDC2, POPDC3, POU6F1, PPARG, PPARGC1B, PPFIBP1, PPM1F, PPM1K, PPM1L, PPM1M, PPP1R12A, PPP1R12C, PPP1R14A, PPP1R15A, PPP1R16B, PPP1R17, PPP1R3C, PPP2R2B, PPP2R5A, PPP3CC, PPP4R4, PPT2, PRAM1, PRAP1, PRCD, PRCP, PRDM11, PRDM5, PRDX1, PRELP, PREX1, PREX2, PRF1, PRG4, PRICKLE1, PRICKLE2, PRIMA1, PRKAG3, PRKAR2B, PRKCE, PRKCH, PRKCZ, PRKD1, PRKG1, PRKG2, PRKN, PROK2, PROS1, PROX1, PRPH, PRRG1, PRRT1, PRRT2, PRSS35, PRSS57, PRUNE2, PRX, PSAP, PTAFR, PTCHD3, PTGDR, PTGDS, PTGER4, PTGFR, PTGIR, PTGIS, PTGS1, PTH1R, PTPN21, PTPN5, PTPRB, PTPRM, PTPRN2, PTPRO, PTPRQ, PURG, PXK, PYGM, PZP, QKI, QRICH2, RAB11FIP1, RAB3C, RAB40A, RAB44, RAB5B, RAB8B, RAB9B, RADIL, RAET1G, RAI2, RAMP2, RAMP3, RANBP10, RANBP3L, RAP1A, RAP2A, RAPGEF1, RAPGEF2, RAPGEF3, RAPGEF4, RARB, RARRES1, RASAL3, RASD2, RASGEF1B, RASGRF1, RASGRP2, RASGRP3, RASGRP4, RASIP1, RASL11A, RASL12, RASSF1, RASSF2, RASSF3, RASSF8, RASSF9, RBFOX3, RBM20, RBM24, RBM44, RBMS2, RBMS3, RBP2, RBP7, RBPMS2, RCBTB2, RDH5, RDX, RECK, REEP1, RELL1, RELN, REM1, RERG, RERGL, REV3L, RFLNB, RFTN1, RFTN2, RFX2, RFX3, RGCC, RGL1, RGN, RGPD8, RGR, RGS11, RGS13, RGS2, RGS22, RGS5, RGS6, RGS7BP, RGS9, RGS9BP, RHOB, RHOJ, RIC3, RILP, RILPL1, RILPL2, RIMKLB, RIMS4, RIPOR1, RIPOR3, RIPPLY2, RIPPLY3, RNF112, RNF122, RNF125, RNF13, RNF144B, RNF150, RNF152, RNF166, RNF180, RNF182, RNF38, ROBO3, ROBO4, ROR1, RORA, RP1L1, RPGR, RPH3A, RRAGB, RRAS, RS1, RSPH10B2, RSPH4A, RSPO1, RSPO2, RSPO3, RSPO4, RTKN2, RTL3, RTL5, RTN1, RTN4RL1, RUNDC3B, RUNX1T1, RUSC2, RXFP1, RXRG, RYR2, S100A3, S1PR1, S1PR4, S1PR5, SACM1L, SAMD14, SAMD3, SAMD5, SAMHD1, SASH1, SAT2, SAXO2, SAXO4, SBSPON, SCARA5, SCARB1, SCARF1, SCD, SCD5, SCHIP1, SCIMP, SCML4, SCN3B, SCN4B, SCN7A, SCNN1G, SCUBE1, SDCBP, SEC14L1, SEC14L4, SECISBP2L, SELE, SELENOP, SELP, SELPLG, SEMA3D, SEMA3G, SEMA5A, SEMA6A, SEMA6B, SEMA6D, SEPTIN10, SEPTIN4, SERINC1, SERINC3, SERP2, SERPINA10, SERPINB6, SERPINB9, SERPING1, SERPINI2, SERTM1, SESN1, SETBP1, SETDB2, SFRP5, SFTPA1, SFTPA2, SFTPC, SGCA, SGCE, SGCG, SGK1, SGK3, SH2B3, SH2D1B, SH2D3C, SH2D4B, SH3BGRL, SH3BP5, SH3D19, SH3GL2, SH3GL3, SH3TC2, SHANK3, SHC4, SHE, SHROOM4, SIAH3, SIDT2, SIGLEC1, SIGLEC11, SIGLEC16, SIGLEC5, SIGLEC6, SIGLEC7, SIGLEC9, SIK1, SIK2, SIPA1L2, SIRPA, SIRPB1, SIRPB2, SIRPD, SKOR1, SLC10A4, SLC11A1, SLC12A4, SLC14A1, SLC15A3, SLC16A11, SLC16A12, SLC16A5, SLC16A6, SLC17A7, SLC19A1, SLC19A3, SLC1A1, SLC1A2, SLC22A10, SLC23A2, SLC24A3, SLC24A4, SLC25A25, SLC25A27, SLC25A30, SLC25A34, SLC26A2, SLC2A3, SLC2A4, SLC2A6, SLC30A4, SLC31A2, SLC35A1, SLC35F1, SLC35G2, SLC37A2, SLC39A8, SLC40A1, SLC43A2, SLC44A2, SLC48A1, SLC51B, SLC5A4, SLC5A9, SLC6A12, SLC6A13, SLC6A16, SLC7A2, SLC7A7, SLC8A1, SLC9A9, SLCO1A2, SLCO1C1, SLCO2A1, SLCO2B1, SLCO3A1, SLFN14, SLIT2, SLIT3, SLITRK2, SLPI, SMAD6, SMAD7, SMAD9, SMARCA2, SMCO3, SMTNL2, SNAI3, SNAP23, SNAP25, SNCA, SNCAIP, SNPH, SNRK, SNTG2, SNX1, SNX10, SNX2, SNX22, SOBP, SOCS2, SOCS3, SOD3, SORBS1, SORBS3, SORT1, SOSTDC1, SOWAHC, SOWAHD, SOX10, SOX13, SOX17, SOX18, SOX5, SOX7, SP140, SPAAR, SPAG8, SPARCL1, SPART, SPATA1, SPATA13, SPATA25, SPI1, SPNS2, SPOCK2, SPRING1, SPRY1, SPRYD7, SPTBN1, SRGAP1, SRGN, SRL, SRPX, SRRM4, SRSF5, SSTR1, ST3GAL6, ST6GALNAC3, ST6GALNAC5, ST6GALNAC6, ST8SIA1, ST8SIA6, STAB1, STAB2, STARD13, STARD4, STARD5, STARD8, STARD9, STAT5A, STAT5B, STK10, STK4, STOM, STON1, STUM, STX11, STX2, STX7, STXBP6, SULT1A1, SULT1A2, SULT1C4, SUN2, SVEP1, SYCP2L, SYCP3, SYDE1, SYDE2, SYN2, SYN3, SYNE1, SYNE3, SYNGR1, SYNM, SYNPO, SYNPO2, SYNPO2L, SYP, SYPL2, SYT10, SYT11, SYT15, SYT4, TACC1, TACR1, TACR3, TAFA1, TAGAP, TAL1, TAMALIN, TANC1, TAS2R20, TBC1D1, TBC1D12, TBC1D17, TBC1D2, TBC1D26, TBC1D2B, TBC1D4, TBC1D9, TBCEL, TBX2, TBX21, TBX3, TBX4, TBX5, TBXA2R, TCAP, TCEAL2, TCEAL5, TCEAL7, TCEANC, TCF15, TCF21, TCF4, TCN2, TCP11L2, TDRD10, TDRD6, TDRD9, TEK, TENT5B, TESK2, TFAP2B, TFEC, TFPI, TFRC, TGFBR2, TGFBR3, TGM1, TGM2, THBD, THEMIS2, THRA, THSD1, THSD4, THSD7A, TIE1, TIMP3, TINAGL1, TINCR, TIPE1, TIPE3, TJP1, TJP2, TLCD2, TLCD5, TLDC2, TLL1, TLN1, TLR4, TLR7, TLR8, TM4SF18, TM6SF1, TMC2, TMCC3, TMEM100, TMEM132C, TMEM140, TMEM150B, TMEM170B, TMEM178A, TMEM204, TMEM220, TMEM229A, TMEM252, TMEM255A, TMEM255B, TMEM266, TMEM273, TMEM35A, TMEM47, TMEM74B, TMEM88, TMIE, TMOD1, TMOD2, TMPRSS5, TMSB15A, TMT1A, TMTC2, TNF, TNFRSF11B, TNFRSF1B, TNFRSF8, TNFSF10, TNFSF12, TNFSF14, TNNC1, TNNT2, TNNT3, TNS1, TNS2, TNS3, TNXB, TOGARAM2, TOM1L2, TPH1, TPK1, TPPP2, TPPP3, TPRG1, TPSD1, TPSG1, TRABD2B, TRAK2, TRAPPC3L, TRDN, TRHDE, TRIM3, TRIM71, TRMT9B, TRPC3, TRPC4, TRPC6, TRPM3, TRPV2, TSC22D3, TSHB, TSLP, TSPAN12, TSPAN18, TSPAN2, TSPAN32, TSPAN7, TSPYL2, TSSK4, TTC16, TTC21A, TTC28, TTC7B, TTLL7, TTN, TTPA, TTYH2, TUB, TUBB1, TUBE1, TXNIP, TYROBP, UACA, UBA7, UBAP1L, UBL3, UGT2B4, ULBP1, ULK2, ULK4, UNC13B, UNC13D, UNC45B, UNC80, UPB1, UPK3B, USHBP1, USP12, USP2, USP44, USP53, USP6, UTRN, UTS2B, VAMP2, VAMP4, VAMP5, VASH1, VEGFD, VENTX, VEPH1, VGLL3, VIP, VIPR1, VIT, VLDLR, VMO1, VPS36, VPS39, VSIG10, VSIG4, VSIR, VSTM4, VTN, VWA3A, VWA5B2, VWF, VXN, WARS1, WASF3, WASHC2C, WBP1, WDFY4, WDR17, WDR19, WDR49, WDR81, WFDC12, WFS1, WIF1, WNT1, WNT2B, WNT3A, WNT7A, WNT9B, WSCD1, WSCD2, WTIP, WWC2, XAF1, XCL2, XIRP2, YPEL4, ZAR1, ZBTB16, ZBTB38, ZBTB4, ZC3H12B, ZC3H12C, ZCCHC18, ZCCHC2, ZCCHC24, ZDHHC14, ZDHHC19, ZDHHC3, ZEB2, ZFP2, ZFP28, ZFP3, ZFP36, ZFP36L2, ZFP92, ZFYVE9, ZHX3, ZMIZ1, ZMYND15, ZNF106, ZNF219, ZNF235, ZNF25, ZNF331, ZNF333, ZNF345, ZNF347, ZNF365, ZNF366, ZNF385D, ZNF423, ZNF439, ZNF471, ZNF503, ZNF534, ZNF540, ZNF541, ZNF577, ZNF582, ZNF589, ZNF660, ZNF662, ZNF677, ZNF683, ZNF697, ZNF704, ZNF705A, ZNF728, ZNF763, ZNF792, ZNF804A, ZNF831, ZNF835, ZNF844, ZSCAN18, ZZEF1
Column: oncotarget-07-61366-s003.xlsx-Sheet1-Table_S2_Downregulated_genes_in_human_NSCLC_tissues
Caption: Here, 7,220 DEGs were identified with 3,752 up-regulations (Supplementary Table S1) and 3,468 down-regulations (**Supplementary Table S2**)

Paper: PMC5308657
